Paper: PMC8703864
Source: Rummagene, which extracts columns of genes from supplementary tables. Genes are given as human symbols even where the study used another organism, and not in the table's order.

Column: nanomaterials-11-03198.nxml--Unnamed_0
Caption: check the density of acid sites. Figure 10 shows the NH3 desorption curves, and **Table 4**  NH3-TPD data for the synthesized SAPO-34 particlesS5S7S8S13S15S16S17
Genes (5): RPS17 RPS5 RPS16 RPS13 RPS15
